Paper: PMC6145927 (part 1 of 5)
Source: Rummagene, which extracts columns of genes from supplementary tables. Genes are given as human symbols even where the study used another organism, and not in the table's order.

Column: 41467_2018_5729_MOESM6_ESM.xlsx-Breast_Phenotype_Genesets-Neve_Basal_A_Enriched
Caption: selection occurs in the drug-induced differentiation-state enriched DTPs. We performed whole exome sequencing on HCC11**4**  Supplementary Data 3
Genes (79): ALDH1A3, ANXA3, ANXA8, APOBEC3B, ARHGEF9, BTG3, C3, CALB2, CBS, CD58, CDKN2A, CHI3L1, CLEC7A, CRYAB, DSC2, EN1, FXYD5, GABRP, GBP1, HLA-A, HLA-B, HLA-F, HLA-G, IFI27, IFI44, IFI44L, IFIH1, IFITM1, IFITM2, IFITM3, IRF9, ISG15, JAG1, KLK6, KLK8, KRT16, KRT17, KRT23, KRT5, KRT6B, LAMP3, LCN2, LYN, MBNL2, MGP, MTAP, MX1, NAB1, NDC80, NMI, PAM, PDP1, PDZK1IP1, PELI1, PIM1, PLS3, PLSCR1, PRNP, PSMB9, PSPH, PTK7, RARRES1, RCAN1, RIGI, RTP4, S100A2, SCHIP1, SERPINA3, SERPINB5, SFRP1, SLPI, SOX9, SRD5A1, TBC1D1, TF, TRIM2, TRIM22, TRIM38, VGLL1

Column: 41467_2018_5729_MOESM6_ESM.xlsx-Breast_Phenotype_Genesets-Neve_Basal_B_Enriched
Caption: selection occurs in the drug-induced differentiation-state enriched DTPs. We performed whole exome sequencing on HCC11**4**  Supplementary Data 3
Genes (61): AKR1B1, ANPEP, AXL, BAG2, BIN1, CAVIN1, COL4A1, COL4A2, CORO1C, CTNNAL1, DKK3, DSE, ELK3, EMP3, EPHA2, FBN1, FLRT2, FOSL1, FSCN1, FSTL1, GJA1, GLIPR1, GNG11, GSDME, IGF2BP2, IGF2BP3, IGFBP6, IMPA1, KRR1, LHFPL6, LOXL2, MALT1, MAP4K4, MLLT11, NMT2, NNMT, NT5E, PALM2AKAP2, PFAS, PHLDA1, PLAU, PROCR, RAB32, SACS, SERPINE1, SGCB, SGK1, SH2B3, SNAI2, SNX7, TGFB1, TGFBI, TGFBR2, TPM2, TUBB6, TWIST1, UPP1, VCAN, VEGFC, VIM, ZEB1

Column: 41467_2018_5729_MOESM6_ESM.xlsx-Breast_Phenotype_Genesets-Neve_Luminal_Enriched
Caption: selection occurs in the drug-induced differentiation-state enriched DTPs. We performed whole exome sequencing on HCC11**4**  Supplementary Data 3
Genes (27): ADIRF, AGR2, ALDH3B2, ALDH6A1, AP1G1, CA12, EPN3, ERBB3, FOXA1, GALNT6, GATA3, GSE1, KRT19, KRT8, MLPH, NEBL, NHERF1, PBX1, RHOB, SELENBP1, SPDEF, TFF1, TFF3, TJP3, TOB1, TSPAN13, XBP1

Column: 41467_2018_5729_MOESM6_ESM.xlsx-Breast_Phenotype_Genesets-Prat2010_ClaudLowPredictor_9CellLines_UP
Caption: selection occurs in the drug-induced differentiation-state enriched DTPs. We performed whole exome sequencing on HCC11**4**  Supplementary Data 3
Genes (417): ABCC4, ACOT9, ACSL4, ACTN1, ACTR1A, ADAM12, ADGRL3, ADH5, ADM, ADORA2B, ADSL, AHNAK2, AKAP12, AKR1B1, ANKRD28, ANPEP, ANXA1, ANXA5, AOX1, AP1S2, APOBEC3C, ARHGAP17, ARHGEF10, ARID4A, ARL2, ARSJ, ATAD3A, AXL, BAG2, BASP1, BATF3, BDNF, BFAR, BIN1, BIN3, BMP1, BNC2, CAMK1, CAPG, CAV1, CAV2, CAVIN2, CBX5, CCDC88A, CCN1, CCN2, CCNB1, CCNH, CD320, CD70, CDC20, CDCA3, CDH11, CDH13, CDH2, CDH4, CDH6, CDKN2C, CISD1, CKS2, CLIC1, CLIP3, COL3A1, COL4A1, COL5A1, COL5A2, COL6A2, COLGALT1, COMMD4, COPS3, COPS8, CORO1C, CPOX, CRTAP, CSPG4, CSRP2, CTDNEP1, CTNNAL1, CTSB, CTSL, DAB2, DACT1, DCBLD2, DCN, DDR2, DEF8, DENND5A, DEPDC1, DKK3, DLC1, DNAJB4, DNAJC8, DNMBP, DOCK10, DOK1, DPY19L1, DPYD, DPYSL2, DRAP1, DSE, DVL2, DYNC1H1, DYRK3, DZIP1, EBNA1BP2, ECHDC1, EFEMP2, EHBP1, EID1, EIF3G, EIF4A1, EIF5A, EIF5AL1, ELK3, EMP3, EPHA2, EPHA3, ETV5, EVI2A, F2R, FADS3, FAM32A, FAM50A, FARSA, FAT4, FBN1, FBXL7, FERMT2, FGF2, FKBP14, FLNC, FLRT2, FOSL1, FOXD1, FSD1, FSTL1, FSTL3, FYN, FZD2, GADD45A, GADD45GIP1, GAS1, GBE1, GEM, GEMIN6, GFPT2, GJA1, GJC1, GLIPR1, GNAI2, GNG11, GNPDA1, GPN2, GPR176, GPS2, GSDME, GSTO1, GTF2F1, GTF2F2, GTSE1, GYPC, HACD1, HARS1, HBE1, HEXB, HJURP, HLA-DPB1, HMOX1, HNRNPDL, HNRNPM, HOXA4, HRH1, HS3ST3A1, HSD17B11, IFFO1, IGF2BP2, IGF2BP3, IGFBP6, IGFBP7, IL11, IL13RA2, IL6, IL7R, ITGA4, ITGA5, ITSN1, KANK2, KAT2B, KIFC3, LAPTM5, LARP6, LDHB, LDHC, LGALS1, LHFPL2, LHFPL6, LIFR, LOX, LOXL2, LPAR1, LSM7, LUM, LY96, MAD1L1, MAGEC1, MAP4, MAP4K4, MAP7D3, MC1R, MCTP1, MED27, MET, MGAT2, MICA, MICAL1, MITF, MMP14, MMP2, MMP3, MPDU1, MPP1, MRM3, MSN, MT2A, MTCL1, NAP1L1, NCAPG, NECTIN3, NEDD4, NHEJ1, NLGN1, NMT2, NNMT, NPC2, NPM1, NPM3, NPTX2, NR3C1, NRG1, NRP2, NT5E, NUDC, NUP88, ODC1, OSMR, OSTM1, P3H1, P3H2, P3H3, PALM2AKAP2, PARP3, PBK, PCDH9, PCOLCE, PDCD5, PDGFC, PDGFRA, PDGFRB, PDLIM7, PFAS, PFDN1, PFN1, PGAM1, PGF, PHLDA1, PID1, PIK3CD, PIMREG, PIN1, PKD2, PKIG, PLAC8, PLAU, PLIN3, PLK1, PLOD1, PLPP1, PMP22, PNMA2, POGLUT2, POLR3D, POSTN, PPARG, PPRC1, PROCR, PROS1, PRPF8, PRR16, PRR3, PRRX1, PSMG1, PTGES3, PTPRG, PTTG1, PTTG2, PTX3, QKI, RAB27A, RAB32, RAB8B, RANGRF, RARS1, RBFOX2, RBMS3, RCN3, RFTN1, RGS17, RGS20, RHOQ, RNF25, RPL26L1, RPP14, RRP9, RTL8C, S100A3, SACS, SAFB2, SATB2, SDCBP, SEC13, SEC23A, SENP3, SERPINE1, SF3A3, SGCB, SGK1, SH2B3, SH3BGRL3, SHISAL1, SHOX2, SLC16A7, SLC20A1, SLC2A3, SLC35G2, SLC39A14, SLFN12, SLIT2, SNAI2, SNAPC1, SNCA, SNRNP40, SNX7, SOAT1, SPAG7, SPARC, SPDL1, SPOCK1, SPRY2, SQSTM1, SRGN, SRPX, SRSF6, ST3GAL2, ST3GAL6, STK10, STX2, SUMF2, SUSD5, SYDE1, SYNC, TAF9, TCEAL9, TFPI, TFPI2, TGFB1, TGFBI, TGFBR2, THG1L, THOC6, THOP1, THY1, TIMM44, TIMM8A, TIMP1, TIPIN, TMED1, TMEM158, TMEM43, TMEM47, TMPRSS15, TNFRSF1A, TNPO1, TOX, TPM2, TPM4, TPST1, TRAF3, TRAM2, TRIO, TRMT1, TTC1, TUBA3C, TUBA3D, TUBB3, TUBB6, TWIST1, TXNDC15, UBE2S, UPP1, UROD, USE1, UTP11, VCAN, VCL, VEGFC, VIM, WDR12, WDR46, WIPF1, WLS, WNT5B, WRAP53, ZEB1, ZEB2, ZFPM2, ZMYM6, ZWILCH

Column: 41467_2018_5729_MOESM6_ESM.xlsx-Breast_Phenotype_Genesets-Prat2010_ClaudLowPredictor_9CellLines_DN
Caption: selection occurs in the drug-induced differentiation-state enriched DTPs. We performed whole exome sequencing on HCC11**4**  Supplementary Data 3
Genes (346): ABLIM1, ACSL1, ADCY6, ADGRG1, ADIPOR1, ADNP, AFTPH, AGR2, AKTIP, ALDH3B2, ALDH6A1, ANK3, AP1M2, ARF5, ARHGAP32, ARHGAP8, ARHGEF16, ARHGEF5, ASS1, ATP1B1, ATP2C2, ATP9A, AZGP1, B3GNT3, BAMBI, BCKDHA, BCL9, BCR, BIK, BLNK, BLVRB, BSPRY, CACNB3, CAMK2N1, CANT1, CBLC, CCNG2, CD2AP, CD46, CD9, CDH1, CDH3, CDS1, CELSR2, CHST15, CKMT1A, CKMT1B, CLDN3, CLDN4, CLDN7, CLIC3, CNKSR1, CNNM4, COBL, CPNE3, CRABP2, CREG1, CRIP2, CSAD, CTNND1, CYB561, DAP3, DBNDD1, DDR1, DENND2D, DGCR2, DHTKD1, DLG3, DNAL4, DSP, DVL3, EFHD1, EFNA1, EFNA3, EFNA4, EFS, EHF, ELF3, ELL3, ELMO3, EMP2, EPCAM, EPN3, EPPK1, EPS8L2, ERBB2, ERBB3, ERMP1, ESRP1, ESRP2, EVPL, EXD2, EXPH5, F11R, FA2H, FAAH, FBXO46, FLAD1, FNBP1L, FOXA1, FRAT2, FUT1, FXYD3, GALNT3, GALNT6, GAREM1, GATA3, GCA, GLUL, GRAMD4, GRB7, GRHL2, GSE1, GTF2I, H2BC12, H2BC21, HDHD3, HEBP2, HES1, HIP1R, HOOK2, HOXC11, IARS2, IDH2, IGFBP2, IGSF3, IL17RB, INHBB, IRX5, ISOC1, JTB, JUP, KCNK1, KCTD3, KDM2A, KDM5B, KIAA0040, KRT15, KRT18, KRT19, KRT23, KRT7, KRT8, LAD1, LIMK2, LITAF, LLGL2, LMBRD1, LPAR2, LRBA, LRIG1, LRRC1, LRRC8B, LSR, LY6E, LYPD3, MANSC1, MAP7, MAPK13, MARK2, MB, MCCC1, MCCC2, MCF2L, MFSD6, MKRN1, MOAP1, MPZL2, MREG, MRS2, MRTFB, MSRB2, MST1R, MTUS1, MUC1, MYB, MYH14, MYLIP, MYO1D, MYO5C, MYO6, NBEAL2, NEBL, NET1, NHERF1, NIPSNAP1, NPDC1, OCLN, OSBPL2, OVOL2, P2RX4, PAFAH1B3, PAK4, PBX1, PDZD2, PER2, PERP, PEX11B, PEX6, PGAP2, PIK3C2B, PIK3R3, PILRB, PIP4K2C, PKP3, PKP4, PLA2G12A, PLEKHA6, PLEKHF2, PLS1, PLXNB1, PLXNB2, PMVK, POGK, PPFIA1, PPL, PPP1R13L, PPP2R5A, PRKCD, PRKCZ, PRKD2, PRR15L, PRR5, PRR5-ARHGAP8, PRRG4, PRSS22, PRSS8, PSD4, PTPN3, PTPN6, PTPRF, PYCARD, RAB11FIP1, RAB17, RAB20, RAB25, RAB40B, RAB4A, RAB5B, RAP1GAP, RAPGEF5, RBM47, REEP5, RGL2, RHBDF1, RHOD, RNASET2, RNF103, RNPEP, RUSC1, RUVBL1, RXRA, S100A14, S100P, SCNN1A, SCYL3, SDC1, SEC16A, SELENBP1, SELENOP, SELENOW, SEMA4D, SERP1, SH2D3A, SH3YL1, SHANK2, SLC20A2, SLC22A5, SLC29A2, SLC37A1, SLC38A1, SMG7, SMPDL3B, SORL1, SORT1, SOX13, SPDEF, SPINT1, SPINT2, SPSB3, SPTBN2, SQOR, SSH3, ST14, STAP2, STK26, STX17, STXBP2, SULT1A1, SULT1A2, SULT1A3, SULT1A4, SUSD6, SYBU, SYNGR2, TASP1, TBC1D30, TEAD3, TFAP2A, TFAP2C, TJP3, TLE3, TM7SF2, TMBIM6, TMC6, TMCC1, TMEM132A, TMEM134, TMT1A, TOB1, TPD52, TPD52L1, TRAF4, TRAPPC6A, TRIL, TRPM4, TRPS1, TSC22D3, TSPAN13, TSPAN15, TTC39A, TTC9, TUFT1, UBXN4, UCP2, USP18, USP21, VAMP8, VIPR1, VPS37C, VTCN1, VWA1, WAC, WDR37, WWC1, WWP1, XBP1, YBX2, ZFP36, ZFYVE21, ZHX2, ZKSCAN1, ZNF165, ZNF185, ZNF217, ZNF652

Column: 41467_2018_5729_MOESM6_ESM.xlsx-Breast_Phenotype_Genesets-aSTR_HsEnriched
Caption: selection occurs in the drug-induced differentiation-state enriched DTPs. We performed whole exome sequencing on HCC11**4**  Supplementary Data 3
Genes (378): AASS, ABCA1, ABI3BP, ABL1, ACO1, ACOX2, ACVRL1, ADAMTS4, ADGRA2, ADRA2A, AIFM2, ALDH1A1, ANTXR2, AP1S2, APOD, APOLD1, ARSG, ASNSD1, BACE1, BANP, BASP1, BDKRB1, BGN, BIN1, BLOC1S6, BMP6, BNIP3L, C1S, C7, CACNA1G, CALHM2, CAMK1, CBLB, CCDC3, CCDC80, CCL19, CCL26, CCL8, CCN4, CCN5, CCR7, CD248, CDH11, CDK14, CDKL1, CDKN2C, CFD, CFH, CH25H, CHN1, CHST15, CHST2, CILP, CLEC2B, CLIC2, CNIH3, CNRIP1, COL12A1, COL14A1, COL15A1, COL1A2, COL3A1, COL5A1, COL5A2, COL6A3, COLEC12, COLGALT2, CPQ, CPT1C, CRADD, CRISPLD2, CRTAP, CTHRC1, CTSK, CTSL, CXCL12, CXCL3, CXCL9, CXCR3, CYBRD1, CYTH3, DACT3, DCHS1, DCN, DCP1A, DCSTAMP, DENND2A, DIP2C, DISP1, DLC1, DLG4, DLK1, DNM1, DOCK11, DPT, DPYSL3, DTX1, DYRK2, EBF1, EBF3, ECEL1, ECM1, EEIG2, EFEMP2, EFHD2, EGLN1, EIF1B, EMILIN2, EML1, EMX2, ENPP2, EPB41L3, ESPNL, EZH2, F10, FAM110B, FAM43B, FBLN2, FBN1, FBXL7, FCER1G, FCGRT, FGF18, FILIP1, FMO3, FOXD2, FOXF2, FREM1, FRMD1, FRMD4A, FRZB, FXYD6, GADD45G, GAL, GCNA, GDF10, GFPT2, GJA4, GJC1, GLG1, GLI2, GNG4, GOLT1B, GPC3, GPC4, GREM1, GSC, GSN, GTF2B, HECTD2, HERC5, HEYL, HGF, HOXC8, HRC, ID2, IFI27, IFITM1, IGDCC4, IGF1, IGFBP5, IGFBP7, IL10RA, IL11, IL13RA2, IL15RA, IL17D, IL1R1, IL23A, IL33, IRAK3, ISLR, ITGB3, ITM2C, JAM2, KAZALD1, KCNE4, KCNE5, KLF2, LAMA2, LAMA4, LHFPL2, LHFPL6, LIMK1, LIX1L, LMO4, LPAR1, LPL, LRP1, LRP12, LRRC17, LRRC32, LUM, LY96, MAFB, MAFG, MAN1C1, MCL1, MDFIC, MDGA1, MEIS1, METRNL, MFAP4, MFAP5, MFHAS1, MMP1, MMP10, MMP14, MMP2, MMP23B, MMP27, MMP9, MON2, MSC, MSX1, MYOM2, NDST2, NID2, NR2F1, NR4A1, NR4A2, NRN1, NRP1, NSMAF, NT5E, OAF, OGN, OMD, OSBPL5, OSGIN2, OXT, P3H1, P3H3, PAG1, PANX1, PCDH18, PCOLCE, PCOLCE2, PCSK5, PDE4D, PDGFRB, PDGFRL, PDK4, PELI2, PENK, PGM3, PHF10, PI16, PKDCC, PLA2G4A, PLAC9, PLBD1, PLCL2, PLCXD1, PLEKHH2, PLIN2, PLPP3, PLPP7, PLPPR4, PLSCR4, PLTP, PNPLA8, POGLUT2, PPP1R3F, PRDM1, PRDX6, PRKAR1A, PRPH, PRR16, PRRX2, PTGER4, PTGES, PTGIR, PTPN1, PTPRH, PTX3, RAB21, RAB23, RAB33A, RAB3IL1, RAB8B, RAMP1, RARRES2, RASL11A, RBP5, RBPMS2, RCN3, REL, RFTN1, RGS16, RGS4, RHOQ, RND3, ROR2, RSAD2, RSPO3, S100A4, SAP30L, SCARA5, SDC2, SEC11A, SEC31A, SERPINB2, SERPINE1, SERPINF1, SERPING1, SFRP2, SH3PXD2B, SLC15A3, SLC25A19, SLC2A14, SLC2A3, SLC38A6, SLC7A8, SLC9A9, SLIT2, SMOC2, SNX29, SOAT1, SOD3, SOX13, SOX8, SPAG5, SPOCK1, SPON2, SPSB1, SRGN, SRPX, SSPN, SST, SSTR2, STK10, STX4, SVEP1, SYT11, TAC1, TBL2, TBX15, TBX2, TCFL5, TENT5A, TGFB3, THBD, THBS4, TIMP3, TIMP4, TMEM130, TMEM176A, TMEM176B, TMEM204, TMEM88, TMSB15A, TMSB15B, TNFAIP6, TNFRSF8, TNFRSF9, TNFSF14, TNNT3, TRIML2, TRPC1, TWIST1, UAP1, UBB, UBL3, USPL1, VCAN, VIM, YPEL2, YPEL4, ZBTB20, ZCCHC14, ZDBF2, ZEB1, ZEB2, ZFHX3, ZFHX4, ZFPM2, ZFX

Column: 41467_2018_5729_MOESM6_ESM.xlsx-Breast_Phenotype_Genesets-fMaSC_MmEnriched
Caption: selection occurs in the drug-induced differentiation-state enriched DTPs. We performed whole exome sequencing on HCC11**4**  Supplementary Data 3
Genes (136): ABCB4, ACSS1, ADAM12, ADAMDEC1, ADAMTS20, ADCY8, ADGRF1, AFAP1L2, AGR3, AHR, ALAS2, ALKAL2, ATP13A4, ATP6V1B1, BCAS1, BCL11A, BEX1, BLNK, C1QL3, CADM4, CADPS2, CD19, CEP70, CLDN9, CNMD, CNTN1, COBL, COL9A1, CRYAB, CSN1S1, CSN3, CXCR4, DACH2, DHRS2, DLX1, DMD, DSC2, DUSP5, EGFL8, EHF, ELL3, EPHA5, ESPN, FAM181B, FREM2, GABRP, GALNT6, GATM, GFRA1, GJC3, GJE1, GPR137C, GPR17, GPR37L1, GRHL3, GRIK2, GYPA, IGSF11, ITGB8, JAKMIP2, KCNA1, KCNA4, KCNA6, KCNH8, KDM3A, KEL, KIAA1217, KIF21A, KIT, KRT71, L1CAM, LAIR1, LALBA, LNX1, LRRN3, LRRTM4, LTK, MAG, MAL, MAL2, MMD2, MMP15, MPPED2, MUC15, MYO5C, MYO7A, NCOA7, NEBL, NFE2L3, OCLN, OLFM4, OPRPN, PCDH8, PDE1C, PDE9A, PDZRN4, PIP5K1B, PLXNB3, POU3F2, PPIP5K2, PPP1R14C, PRKCQ, PTPRJ, RNASE1, RPS6KA6, RXRG, SCN9A, SFRP5, SH2D4A, SHROOM2, SLC35F2, SLC38A3, SLC44A3, SLC5A8, SLC5A9, SLITRK2, SMR3A, SNTB1, SOX5, SOX6, SPATA13, SPTLC3, SRPK3, STARD13, SVIP, TARS3, TJP3, TMPRSS5, TRPS1, TSPAN15, TTYH1, TXNDC16, USP53, VAT1L, VWC2, WWC1

Column: 41467_2018_5729_MOESM6_ESM.xlsx-Breast_Phenotype_Genesets-aMaSC_HsEnriched
Caption: selection occurs in the drug-induced differentiation-state enriched DTPs. We performed whole exome sequencing on HCC11**4**  Supplementary Data 3
Genes (117): ABCB1, ACOT7, ACTG2, AKAP1, ANO1, ARMC8, BIRC2, CAV2, CD200, CDH4, CISD1, COL11A1, COL8A2, CPSF4, CUZD1, CYP26A1, CYP4F11, DKK3, DNAJB6, ELMO1, EPHB1, ERG, FBXO2, FGF1, FGR, FHOD3, GALNT10, GALNT14, GAS6, GNB4, GNG7, GPATCH8, GPR87, GRB14, GRP, GRPEL2, HACD1, HIBCH, ICE1, IFNLR1, IFRD2, IRX1, IRX2, ITGA6, ITGB4, ITPRIPL1, JPH2, KIF1A, KLHL2, KLHL7, LAMA3, LGALS7, LGALS7B, LINS1, LMOD1, LZTS1, MAOB, MAPKBP1, MRGPRX4, MT1G, MT1H, MYCT1, MYLK, MYO19, NAP1L2, NEXN, NFASC, NRG1, NT5DC3, NTF3, NTF4, OXTR, PDGFA, PFKFB2, PHF21B, PICALM, PLXNA2, POLR1C, POPDC1, PPP1R3C, PRMT1, PTPRT, PTPRZ1, PXN, RBBP8, RPRD1A, RPS6KA1, SEMA3C, SERPINB5, SFN, SH3BGRL2, SLC25A4, SLC27A1, SLC35F3, SLC46A1, SLCO2A1, SORCS2, SPP1, STK17A, STK26, SULF1, SYN2, TAF1A, TAGLN, TBC1D4, TES, TESC, TGFB1I1, TGFBRAP1, TMEM178A, TMEM237, TNS4, USP31, WNT5B, ZNF219, ZNF385D, ZP4

Column: 41467_2018_5729_MOESM6_ESM.xlsx-Breast_Phenotype_Genesets-LumProg_HSENRICHED
Caption: selection occurs in the drug-induced differentiation-state enriched DTPs. We performed whole exome sequencing on HCC11**4**  Supplementary Data 3
Genes (156): ACE2, ADAM8, ALDH1A3, ALKBH7, APOBEC3B, AQP5, ASPM, ATP6V1B2, ATP6V1C2, C4BPA, C4BPB, CA8, CALB2, CALML5, CARD14, CCL28, CD47, CEACAM1, CENPU, CHAF1B, CHI3L2, CLDN1, CMPK1, COQ8A, CRABP1, CTSV, CYB5R2, CYP24A1, DARS1, DDT, DEFB4A, DENND11, DNER, DNTTIP1, DPH5, DRAM2, DTNB, EBI3, EBPL, EIF2A, EIF2S3, EIF3D, EIF3G, FABP7, FANCD2, FGFBP1, FOLH1, FZD9, GABRP, GALNT15, GLRX, GRSF1, HADH, HDGF, HJURP, HLA-DMA, HLA-DRA, HS3ST4, HSD17B2, HUWE1, IDO1, IGF2BP2, ITGB2, KIT, KLK10, KRT15, KRTAP6-3, KRTCAP3, LCMT1, LCN2, LDOC1, LETMD1, LGTN, LIPH, LOXL4, LTF, MAP3K13, MARCO, MCCC1, MELTF, MESP1, MRPL45, MRPL46, MRPS24, MRPS33, NCALD, NCOA3, NCOA7, NDRG2, NEURL3, NOXO1, NPDC1, ODAM, PDGFC, PDZK1IP1, PGBD5, PIGR, PLEKHB1, PPL, PPP1R1B, PROM1, PRR4, RAB24, RAD21L1, RASAL1, RASGEF1A, RASGRP1, ROPN1, RPL12, RPL22, RPL29, RPL36, RRAGD, S100A1, S100A8, S100A9, SAA4, SCAMP5, SCARA3, SCARB1, SERPINB4, SERPINB7, SLC25A37, SLC26A9, SLC28A3, SLC34A2, SLC39A8, SLC5A6, SLC6A14, SLPI, SNPH, SOX10, SP1, SPOCD1, ST6GALNAC5, ST8SIA1, STX12, SULF2, TBC1D31, TFCP2L1, THADA, TLR2, TLR5, TMCO4, TMEM139, TMEM41A, TMEM45A, TNFRSF11A, TNIP3, TRIM2, TTLL4, TTYH1, VNN1, WFDC2, WFDC3, ZNF518A

Column: 41467_2018_5729_MOESM6_ESM.xlsx-Breast_Phenotype_Genesets-MatureLum_HSENRICHED
Caption: selection occurs in the drug-induced differentiation-state enriched DTPs. We performed whole exome sequencing on HCC11**4**  Supplementary Data 3
Genes (155): ABCC8, ABCD3, ACSF2, AGR2, AGR3, AHCYL2, AMN1, ANKRD22, ANKRD50, ANXA10, AP2B1, APH1B, APLP2, ARFGEF3, ARHGAP29, ARNT2, ATP2C2, ATP6V1G1, B3GNT8, BATF, BCL2, BORCS5, BTRC, C4A, CAB39L, CAPG, CAPN13, CAPN8, CCDC74A, CIB1, CLIC6, CLSTN2, COG1, CRIP2, CROT, CTNND2, CYB5A, CYB5R1, DAB2IP, DAXX, DNAJC12, DNALI1, DRC10, DUSP16, ECT2, EEF1A2, EFHC1, EFHD1, ENPP1, ENPP4, ENPP5, ERMP1, ERP27, FASN, FBP1, FGD3, FOXA1, FSIP1, FYCO1, GALNT6, GCNT3, GLUD1, GOLM1, GOLT1A, GPR160, HEPACAM2, HES2, HHAT, HIPK2, HPGD, HPS3, IBTK, IER5, IL13RA1, INPP4B, IRS1, KCNK6, KIF16B, KRT10, KTN1, LNX2, LYPD6, LYPD6B, MATN3, MBOAT1, MEGF9, MGAT4A, MLPH, MPP7, MREG, MRPS10, MYB, NEBL, NECTIN2, NOSTRIN, NUP210, PAAF1, PCP2, PGR, PLEKHA6, PLEKHF2, PREX1, PRKAA2, PRR15, PSD4, QSOX1, RAB11B, RAB5C, RALGPS2, RASEF, REEP6, RSPH1, RUNDC1, SCCPDH, SCUBE2, SDR16C5, SEMA3B, SERPINA5, SIDT1, SLC26A3, SLC39A6, SLC9D1, SMAD3, SMPDL3B, SMURF1, SMYD3, SORT1, SPDEF, SPINK1, SUSD3, SYK, SYT17, SYT7, SYTL4, TCP11L2, TFF1, TFF3, TMC5, TMEM116, TMEM184A, TMEM53, TNIK, TOX3, TSPAN13, TSPAN15, TTC39C, UGCG, VSIG2, WASL, WEE1, WNT5A, ZDHHC21, ZDHHC7, ZNF101, ZNRF2

Column: 41467_2018_5729_MOESM6_ESM.xlsx-Breast_Phenotype_Genesets-Padney_ClassicMyoEpGenes
Caption: selection occurs in the drug-induced differentiation-state enriched DTPs. We performed whole exome sequencing on HCC11**4**  Supplementary Data 3
Genes (30): ACTA1, APP, CALD1, CNN1, CNN2, COL4A2, EGFR, FN1, GJA1, INHBA, ITGA1, ITGB4, KRT14, KRT17, KRT5, LAMA1, LAMA5, MME, MMP19, MMP2, MMP3, MYH11, NEO1, RLN1, S100A1, SERPINB5, SERPINI2, SFN, THBS1, TIMP1

Column: 41467_2018_5729_MOESM6_ESM.xlsx-Breast_Phenotype_Genesets-Gascard_LuminalvsMyoEP_UP
Caption: selection occurs in the drug-induced differentiation-state enriched DTPs. We performed whole exome sequencing on HCC11**4**  Supplementary Data 3
Genes (180): ACCS, ACTG1, ACTR5, ADAM28, ADAMTS2, AGBL2, AGXT2, ALG2, ANKRD20A1, ANKRD22, ANKS6, ANXA9, ARHGAP25, ARHGDIA, ART4, BGN, BRAF, BSX, C16orf86, CAMK2N2, CASP8, CBX6, CBX8, CCDC90B, CD101, CEACAM4, CFAP20DC, CHD5, CHKA, CHKB, CHRNA4, CLN5, COP1, COX16, CPT1A, CSNK2A1, CUL4A, CYP2C18, CYP2F1, CYP4A22, DGKA, DOCK2, DPF1, DSC1, DVL2, EID2B, EIF2AK4, EIF4ENIF1, ELOVL5, EPB41L5, EPDR1, ESCO2, ETFA, FAP, FCMR, FCRL3, FGF18, FHDC1, FHL2, FLYWCH2, FSCB, FZR1, GALP, GCSAM, GHSR, GRAMD1A, GRB10, HADH, HEATR5A, HEBP1, HEMK1, HES4, HEY2, HGSNAT, HLA-G, HMGN4, HRC, IGBP1, IL36G, ILF3, INPP4A, ISG20L2, ITPKC, KCNJ1, KCNMA1, KIDINS220, KIFBP, KRT19, LCE3B, LCTL, LDLRAP1, LIN7A, MAP1S, MED30, METTL2A, MIMS2, MMP13, MRPS34, MS4A4A, MS4A6E, MTAP, NAT10, NDUFS8, NEK6, NFKBID, NIPAL4, NPFFR1, NR0B1, NTN3, OGFOD1, OGFR, OMD, OR1I1, OR52H1, OR9Q2, OSBPL1A, OSGIN2, PAK1IP1, PALMD, PARD3, PARK7, PBXIP1, PCBP4, PDE1A, PHLPP1, PIK3CB, PKD2L2, PLK3, PRDX1, PRICKLE3, PRKD2, PRRX1, PTGES, PTPRD, PTPRT, RAB13, RASAL1, RP1, RPL9, RTN3, SAMD8, SCGB1D2, SERPINB11, SGCG, SGPP2, SLC12A5, SLC44A2, SLC7A7, SMPDL3A, SNX21, SOS1, SPG11, SPTB, SRPX2, STRBP, SYT17, TARS2, TCAF2, TEPSIN, TFF2, THAP1, TMEM267, TMEM92, TMSB4X, TPGS1, TRPC1, TRPC6, TTC13, UBA3, UNC13C, VGF, XAGE1B, ZFP36, ZMIZ1, ZNF263, ZNF423, ZNF677, ZNF707, ZNF83, ZNRD2

Column: 41467_2018_5729_MOESM6_ESM.xlsx-Breast_Phenotype_Genesets-Gascard_MyoEPvsLuminal_UP
Caption: selection occurs in the drug-induced differentiation-state enriched DTPs. We performed whole exome sequencing on HCC11**4**  Supplementary Data 3
Genes (235): ABCG2, ACOT2, ACTL6B, ADAMTS1, AKAP12, AKR1C2, AKR1D1, AKR7A3, ANKRD13D, APIP, ARB2A, ARHGAP26, ARHGEF15, ARL8A, ARPC5, ATF7IP2, ATG4C, ATP2C2, BCL9, BRI3BP, BUD13, C1orf53, C5orf52, C8B, C9orf43, CACUL1, CASTOR2, CATSPERT, CAV2, CBFA2T2, CBX4, CD5L, CD74, CDC25B, CDHR4, CEP85L, CEP89, CETP, CFAP46, CHEK1, CHST3, CHST9, CLCN6, CLDN2, CMTM2, CMYA5, COXFA4L3, CPLX2, CPNE5, CSTF1, CYB5R4, CYP2S1, DCP1B, DCST1, DEFB132, DENND4B, DHRS12, DLG5, DNAAF8, DNAJB9, DONSON, DRAXIN, DSG1, DTNA, DYNC1LI1, EPB41L4A, ERGIC1, ERICH1, EYA3, EYA4, FASTKD2, FEN1, FOXO6, FREM1, FSTL1, FUBP1, FUNDC1, FXYD6, GABPA, GADD45G, GEMIN6, GGACT, GNAQ, GPD1L, GPR176, GTSE1, H2BW2, HMGA2, IGF2BP3, IGSF9, IL22RA2, IL6ST, IMMP2L, INO80E, IQCK, ITGAX, JKAMP, KCNJ15, KIF21A, KRT33B, KRT76, LACTB, LCE1A, LDLRAD3, LIPG, LRRC37A, LSM5, LUZP4, LYPLA1, M6PR, MAN2A1, MAN2A2, MAP4K5, MBTPS1, MINPP1, MMP23B, MRPL39, MTMR1, MYADM, NARS1, NDRG2, NECTIN2, NME8, NPFFR2, NPY, NRIP2, NUDT15, NUS1, ODAD2, OLFM3, OR10G7, OR1L6, OR2D3, OR5AC2, OR5K3, P2RY10, PAGE4, PAX3, PCF11, PDZD8, PGLYRP4, PHETA2, PIGS, PLAAT2, POFUT2, PPDPF, PPP2CA, PPY, PRH2, PRKAG2, PRKAG3, PRKCSH, PTPN18, PTPRG, PYDC1, PYGL, R3HCC1L, RAB36, RAB8B, RASSF9, RBMS1, RCSD1, RIMBP2, RIPK1, RIT2, RNF217, S1PR2, SACK1E, SAYSD1, SCN5A, SERTM1, SH2D1B, SIN3A, SLC2A8, SLC38A4, SLC3A1, SLC45A2, SLC6A12, SLCO5A1, SPATA20, SPEN, SPRYD3, SUSD5, SYN2, SYT13, TAGLN, TARS1, TBC1D4, TBCE, TBX22, TENM2, TENM4, TENT4A, TEX13A, TEX19, TGFA, TLL2, TLR2, TMCO5A, TMCO6, TMEM101, TMEM225, TMEM25, TMEM254, TMEM71, TMX1, TOGARAM1, TP53BP2, TP53RK, TRIM52, TRPC4, TRRAP, TSPAN31, TTL, UBE2L3, UBL7, UGGT1, UNC45A, UNC50, USP11, VAC14, WDR35, WDR55, WDR75, WSCD1, ZFTRAF1, ZNF213, ZNF283, ZNF428, ZNF565, ZNF584, ZNF587, ZNF730, ZNF766, ZNF846

Column: 41467_2018_5729_MOESM6_ESM.xlsx-Breast_Phenotype_Genesets-SMID_BREAST_CANCER_BASAL_DN
Caption: selection occurs in the drug-induced differentiation-state enriched DTPs. We performed whole exome sequencing on HCC11**4**  Supplementary Data 3
Genes (685): AAGAB, AAMDC, ABAT, ABCA12, ABCA3, ABCA8, ABCC3, ABCC6, ABCC8, ABCG1, ABLIM3, ACACA, ACACB, ACADSB, ACKR1, ACKR3, ACOX2, ACSL3, ACSM5, ADCY1, ADCY9, ADGRB2, ADH1B, ADIPOQ, ADIRF, ADRA2A, AFP, AGL, AGR2, AGTR1, AHNAK, AK5, AKR7A3, ALB, ALCAM, ALDH1A1, ALDH3B2, ALDH4A1, ALG12, ALG8, ALOX15B, AMDHD2, AMIGO2, ANO1, ANOS1, ANXA9, AOX1, APBB2, APOD, APPBP2, AQR, AR, AREG, ARHGAP32, ARHGAP35, ARL3, ASAH1, ASCL1, ASPA, ASPH, ASPN, ASTN2, ATP1A2, ATP2A3, ATP7B, ATP8A1, ATP8A2, ATRNL1, AZGP1, B9D1, BAIAP3, BATF, BBS4, BCAM, BCAS1, BCAS4, BCL2, BEX1, BIK, BLVRA, BLVRB, BMERB1, BMI1, BMP4, BMPR1B, BRINP2, BRINP3, BTG2, C14orf132, C1QTNF3, C1orf21, C2CD2L, C3orf52, CA12, CACNA1D, CACNA1H, CACNA2D2, CACNA2D3, CACNG1, CACNG4, CAMK2B, CAMK2N1, CAMP, CANT1, CAPN9, CASD1, CATSPERB, CBFA2T3, CCDC106, CCDC170, CCN5, CCND1, CCNG2, CCNO, CD36, CDC50B, CDK12, CDS1, CEACAM5, CEACAM6, CELSR1, CEP15, CERS4, CERS6, CFAP45, CFAP69, CFB, CFD, CHAD, CHN2, CHRD, CHST1, CILP, CITED1, CLBA1, CLCA2, CLDN5, CLEC3B, CLGN, CLSTN2, CNR1, CNTNAP2, COG7, COL14A1, COL4A5, COL4A6, COMP, COQ4, COQ7, CPA3, CPB1, CPD, CPE, CRAT, CREB3L1, CRIP1, CRIP2, CRISP3, CROT, CRY2, CSAD, CSF3R, CST3, CST5, CX3CR1, CXCL12, CXCL14, CXXC4, CYB561, CYB5A, CYBRD1, CYP21A2, CYP26A1, CYP2A6, CYP2E1, CYP4B1, CYP4F8, DACH1, DCAF10, DCLK1, DCN, DCPH1, DCXR, DDO, DENND1B, DEPTOR, DGKD, DGLUCY, DHCR24, DHRS2, DIO1, DLG3, DLG5, DNAAF1, DNAAF11, DNAI7, DNAJC1, DNAJC12, DNALI1, DNMBP, DPT, DRC8, DUSP4, DUSP5, DUSP6, DZANK1, DZIP3, ECM1, EEF1A2, EFHC1, EGR3, ELAPOR1, ELF1, ELOVL2, ELOVL5, EMCN, ENPP1, ENTPD3, EPHA3, EPHX2, EPOR, EPS8L1, ERBB2, ERBB3, ERBB4, ERLIN2, ESR1, ESRRG, EVA1B, EVL, EXOC7, F13A1, F7, FAAH, FABP4, FAH, FAIM2, FAM110B, FAM131B, FAM174B, FAM234B, FASN, FAXDC2, FBLN1, FBP1, FBXL7, FCER1A, FCMR, FDXR, FGB, FGFR1, FGFR3, FGG, FLRT3, FMO5, FOSB, FOXA1, FRY, FUT8, G6PC3, GALNT10, GALNT6, GALNT7, GAMT, GASK1B, GATA2, GATA3, GATB, GDF15, GFRA1, GGT1, GJA1, GJA4, GLRB, GNA14, GNG13, GNMT, GP2, GPC3, GPD1, GPD1L, GPRC5A, GPRC5C, GREB1, GREB1L, GRIA2, GRP, GSE1, GSTM3, GSTT2, GSTZ1, HCFC1R1, HDAC11, HEATR6, HEBP1, HEMK1, HGD, HGF, HHEX, HIGD1B, HMGCS2, HNMT, HOXB2, HOXB6, HPGD, HPN, HPX, HSDL2, HSPA2, HSPB1, HSPB8, ICA1, IFT122, IFT140, IGF1, IGF1R, IGFBP4, IKBKB, IL20RA, IL33, IL6ST, INPP4B, INPP5J, IQGAP2, IRS1, IRX5, ISYNA1, ITGA7, ITGBL1, ITM2A, ITPR1, IVD, JMJD7, KAT6B, KAZALD1, KCNAB1, KCND3, KCNE4, KCNJ3, KCNK15, KCNMA1, KCTD3, KDM4B, KIAA0040, KIAA0319L, KIF13B, KIF16B, KIF5C, KMO, KRT18, KRT19, KRT8, LAMP5, LDLRAD4, LEP, LGALS8, LIAS, LIN7A, LIPE, LMF1, LONP2, LRBA, LRIG1, LRRC17, LRRC31, LRRN3, MACIR, MAGED2, MAK, MAN1A1, MAN1C1, MAOA, MAP3K12, MAP9, MAPT, MAST4, MATN3, MCCC2, MCF2L, MED13L, MED24, MEGF9, MEOX2, METRN, MFAP4, MFAP5, MIPEP, MISP, MKNK2, MLPH, MMP17, MON2, MREG, MRPS30, MS4A2, MSL1, MSMB, MSX2, MTARC1, MTUS1, MUC1, MUC6, MYB, MYH11, MYO6, MYT1, MZF1, N4BP2L2, NADSYN1, NAIP, NAT1, NAT2, NAV3, NBEA, NCOA3, NEBL, NEDD4L, NELL2, NF1, NHERF1, NKAIN1, NME3, NME5, NOVA1, NPDC1, NPIPB3, NPY1R, NQO1, NR2F1, NR4A2, NRIP1, NTRK2, NUCB2, NUDT4, OGN, OLFML3, OMD, PAMR1, PAN2, PATJ, PAX2, PBLD, PBX1, PCBP2, PCK1, PCLO, PCSK5, PCSK6, PDCD4, PDGFD, PDS5B, PDZK1, PEX11A, PGAP3, PGGHG, PGR, PIDD1, PIERCE1, PIEZO2, PIP, PLA1A, PLA2G10, PLAAT2, PLAAT3, PLAAT4, PLAT, PLCL1, PLEKHF2, PLIN1, PLXNB1, PNMT, PNPLA2, PNPLA4, POLD4, POLM, PPDPF, PPIP5K1, PPP1R3C, PRKACB, PRLR, PRSS23, PSCA, PSD3, PTGER3, PTHLH, PTK6, PTP4A2, PTPRN2, PTPRT, PVALB, QDPR, RAB11FIP1, RAB17, RAB26, RAB27B, RAB38, RABEP1, RAI2, RALGPS1, RALGPS2, RAPGEF3, RAPGEFL1, RARA, RBM19, RBM47, RBP4, RDH16, REEP1, REEP5, REPS2, RET, RETREG1, RGS11, RGS5, RHBDL1, RHOB, RHOH, RMND1, RNASE4, RND1, RNF41, RTN1, SACK1E, SAXO6, SCCPDH, SCD, SCGB1D2, SCGB2A2, SCGN, SCNN1A, SCUBE2, SEC14L2, SELENBP1, SELENOP, SEMA3B, SEMA3C, SEMA3G, SERHL2, SERPINA5, SERPINA6, SERPINI1, SFRP4, SGSH, SH3BGRL, SIDT1, SIGIRR, SIGLEC15, SIL1, SIX1, SLC16A6, SLC18A2, SLC19A2, SLC1A1, SLC1A4, SLC24A1, SLC26A3, SLC27A2, SLC2A10, SLC2A8, SLC35E3, SLC38A1, SLC39A6, SLC44A4, SLC48A1, SLC49A3, SLC4A7, SLC4A8, SLC67A1, SLC6A4, SLC7A8, SLC9A1, SLIT3, SMIM14, SMN1, SMPD3, SNCG, SNED1, SNPH, SNX1, SOCS2, SORD, SORL1, SPAG16, SPARCL1, SPATA7, SPDEF, SPHK2, SPRR3, SPTLC2, SRCAP, SREBF1, SRI, SSH3, SSTR2, ST6GALNAC2, STARD3, STAU2, STC2, STK32B, STK39, STS, SUPT6H, SVEP1, SYBU, SYT1, SYT17, SYTL2, TARP, TAT, TBC1D19, TBC1D30, TBC1D9, TBX3, TCEAL4, TCN1, TESMIN, TFAP2B, TFF1, TFF3, TFPI2, THBS4, TIMP4, TJP3, TK2, TKFC, TM7SF2, TMC5, TMEM143, TNFSF10, TNIK, TNNT1, TOB1, TOM1L1, TOX3, TP53, TPPP3, TPSAB1, TPSB2, TRAF5, TRAK1, TREM2, TRIL, TRIM3, TRIM36, TRIM68, TSKU, TSPAN1, TSPAN13, TSPAN8, TTC12, TTC39A, TTC9, TUBA3D, UBA7, UBL3, UCN, UCP2, UGCG, UGDH, UGT2B15, UGT2B28, UNC119, VAV3, VIPR1, WIPF2, WWOX, WWP1, XBP1, XRCC4, YIPF6, ZBTB16, ZBTB18, ZCCHC24, ZMYND10, ZMYND8, ZNF329, ZNF385D, ZNF43, ZNF446, ZNF552, ZNF587, ZNF652, ZNF839, ZNF91, ZSCAN18
